Gene lists read by software from the paper's tables and supplementary files (Rummagene). Names were converted to human gene symbols, whatever the organism studied; row order is not kept.

Genes (1609): ADNP ADNP2 AEBP1 AEBP2 AHCTF1 AHDC1 AHR AHRR AIRE AKAP8 AKAP8L AKNA ALX1 ALX3 ALX4 ANHX ANKZF1 AR ARGFX ARHGAP35 ARID2 ARID3A ARID3B ARID3C ARID5A ARID5B ARNT ARNT2 ARX ASCL1 ASCL2 ASCL3 ASCL4 ASCL5 ASH1L ATF1 ATF2 ATF3 ATF4 ATF5 ATF6 ATF6B ATF7 ATMIN ATOH1 ATOH7 ATOH8 BACH1 BACH2 BARHL1 BARHL2 BARX1 BARX2 BATF BATF2 BATF3 BAZ2A BAZ2B BBX BCL11A BCL11B BCL6 BCL6B BHLHA15 BHLHA9 BHLHE22 BHLHE23 BHLHE40 BHLHE41 BMAL1 BMAL2 BNC1 BNC2 BPTF BRF2 BSX CAMTA1 CAMTA2 CARF CASZ1 CBLL2 CBX2 CC2D1A CCDC17 CDC5L CDX1 CDX2 CDX4 CEBPA CEBPB CEBPD CEBPE CEBPG CEBPZ CENPA CENPB CENPS CENPT CENPX CGGBP1 CHAMP1 CHCHD3 CIC CLOCK CPEB1 CPXCR1 CREB1 CREB3 CREB3L1 CREB3L2 CREB3L3 CREB3L4 CREB5 CREBL2 CREBZF CREM CRX CSRNP1 CSRNP2 CSRNP3 CTCF CTCFL CUX1 CUX2 CXXC1 CXXC4 CXXC5 DACH1 DACH2 DBP DBX1 DBX2 DDIT3 DEAF1 DLX1 DLX2 DLX3 DLX4 DLX5 DLX6 DMBX1 DMRT1 DMRT2 DMRT3 DMRTA1 DMRTA2 DMRTB1 DMRTC2 DMTF1 DNMT1 DNTTIP1 DOT1L DPF1 DPF3 DPRX DR1 DRAP1 DRGX DUX4 DUXA DZIP1 E2F1 E2F2 E2F3 E2F4 E2F5 E2F6 E2F7 E2F8 E4F1 EBF1 EBF2 EBF3 EBF4 EEA1 EGR1 EGR2 EGR3 EGR4 EHF ELF1 ELF2 ELF3 ELF4 ELF5 ELK1 ELK3 ELK4 EMX1 EMX2 EN1 EN2 EOMES EPAS1 ERF ERG ESR1 ESR2 ESRRA ESRRB ESRRG ESX1 ETS1 ETS2 ETV1 ETV2 ETV3 ETV3L ETV4 ETV5 ETV6 ETV7 EVX1 EVX2 FAM170A FBXL19 FERD3L FEV FEZF1 FEZF2 FIGLA FIZ1 FLI1 FLYWCH1 FOS FOSB FOSL1 FOSL2 FOXA1 FOXA2 FOXA3 FOXB1 FOXB2 FOXC1 FOXC2 FOXD1 FOXD2 FOXD3 FOXD4 FOXD4L1 FOXD4L3 FOXD4L4 FOXD4L5 FOXD4L6 FOXE1 FOXE3 FOXF1 FOXF2 FOXG1 FOXH1 FOXI1 FOXI2 FOXI3 FOXJ1 FOXJ2 FOXJ3 FOXK1 FOXK2 FOXL1 FOXL2 FOXM1 FOXN1 FOXN2 FOXN3 FOXN4 FOXO1 FOXO3 FOXO4 FOXO6 FOXP1 FOXP2 FOXP3 FOXP4 FOXQ1 FOXR1 FOXR2 FOXS1 GABPA GATA1 GATA2 GATA3 GATA4 GATA5 GATA6 GATAD2A GATAD2B GBX1 GBX2 GCM1 GCM2 GFI1 GFI1B GLI1 GLI2 GLI3 GLI4 GLIS1 GLIS2 GLIS3 GLMP GLYR1 GMEB1 GMEB2 GPBP1 GPBP1L1 GRHL1 GRHL2 GRHL3 GSC GSC2 GSX1 GSX2 GTF2B GTF2I GTF2IRD1 GTF2IRD2 GTF2IRD2B GTF3A GZF1 HAND1 HAND2 HBP1 HDX HELT HES1 HES2 HES3 HES4 HES5 HES6 HES7 HESX1 HEY1 HEY2 HEYL HHEX HIC1 HIC2 HIF1A HIF3A HINFP HIVEP1 HIVEP2 HIVEP3 HLF HLX HMBOX1 HMG20A HMG20B HMGA1 HMGA2 HMGN3 HMX1 HMX2 HMX3 HNF1A HNF1B HNF4A HNF4G HOMEZ HOXA1 HOXA10 HOXA11 HOXA13 HOXA2 HOXA3 HOXA4 HOXA5 HOXA6 HOXA7 HOXA9 HOXB1 HOXB13 HOXB2 HOXB3 HOXB4 HOXB5 HOXB6 HOXB7 HOXB8 HOXB9 HOXC10 HOXC11 HOXC12 HOXC13 HOXC4 HOXC5 HOXC6 HOXC8 HOXC9 HOXD1 HOXD10 HOXD11 HOXD12 HOXD13 HOXD3 HOXD4 HOXD8 HOXD9 HSF1 HSF2 HSF4 HSF5 HSFX1 HSFX2 HSFY1 HSFY2 IKZF1 IKZF2 IKZF3 IKZF4 IKZF5 INSM1 INSM2 IRF1 IRF2 IRF3 IRF4 IRF5 IRF6 IRF7 IRF8 IRF9 IRX1 IRX2 IRX3 IRX4 IRX5 IRX6 ISL1 ISL2 ISX JAZF1 JDP2 JRK JRKL JUN JUNB JUND KAT7 KCMF1 KCNIP3 KDM2A KDM2B KDM5B KIN KLF1 KLF10 KLF11 KLF12 KLF13 KLF14 KLF15 KLF16 KLF17 KLF2 KLF3 KLF4 KLF5 KLF6 KLF7 KLF8 KLF9 KMT2A KMT2B L3MBTL1 L3MBTL3 L3MBTL4 LBX1 LBX2 LCOR LCORL LEF1 LEUTX LHX1 LHX2 LHX3 LHX4 LHX5 LHX6 LHX8 LHX9 LIN28A LIN28B LIN54 LMX1A LMX1B LTF LYL1 MAF MAFA MAFB MAFF MAFG MAFK MAX MAZ MBD1 MBD2 MBD3 MBD4 MBD6 MBNL2 MECOM MECP2 MEF2A MEF2B MEF2C MEF2D MEIS1 MEIS2 MEIS3 MEOX1 MEOX2 MESP1 MESP2 MGA MITF MIXL1 MKX MLX MLXIP MLXIPL MNT MNX1 MSANTD1 MSANTD3 MSANTD4 MSC MSGN1 MSX1 MSX2 MTERF1 MTERF2 MTERF3 MTERF4 MTF1 MTF2 MXD1 MXD3 MXD4 MXI1 MYB MYBL1 MYBL2 MYC MYCL MYCN MYF5 MYF6 MYNN MYOD1 MYOG MYPOP MYRF MYRFL MYSM1 MYT1 MYT1L MZF1 NACC2 NAIF1 NANOG NANOGNB NANOGP8 NCOA1 NCOA2 NCOA3 NEUROD1 NEUROD2 NEUROD4 NEUROD6 NEUROG1 NEUROG2 NEUROG3 NFAT5 NFATC1 NFATC2 NFATC3 NFATC4 NFE2 NFE2L1 NFE2L2 NFE2L3 NFIA NFIB NFIC NFIL3 NFIX NFKB1 NFKB2 NFX1 NFXL1 NFYA NFYB NFYC NHLH1 NHLH2 NKRF NME2 NOBOX NOTO NPAS1 NPAS2 NPAS3 NPAS4 NR0B1 NR1D1 NR1D2 NR1H2 NR1H3 NR1H4 NR1I2 NR1I3 NR2C1 NR2C2 NR2E1 NR2E3 NR2F1 NR2F2 NR2F6 NR3C1 NR3C2 NR4A1 NR4A2 NR4A3 NR5A1 NR5A2 NR6A1 NRF1 NRL OLIG1 OLIG2 OLIG3 ONECUT1 ONECUT2 ONECUT3 OSR1 OSR2 OTP OTX1 OTX2 OVOL1 OVOL2 OVOL3 PA2G4 PATZ1 PAX1 PAX2 PAX3 PAX4 PAX5 PAX6 PAX7 PAX8 PAX9 PBX1 PBX2 PBX3 PBX4 PCGF2 PCGF6 PDX1 PEG3 PGR PHF1 PHF20 PHF21A PHOX2A PHOX2B PIN1 PITX1 PITX2 PITX3 PKNOX1 PKNOX2 PLAG1 PLAGL1 PLAGL2 PLSCR1 POGK POU1F1 POU2AF1 POU2F1 POU2F2 POU2F3 POU3F1 POU3F2 POU3F3 POU3F4 POU4F1 POU4F2 POU4F3 POU5F1 POU5F1B POU5F2 POU6F1 POU6F2 PPARA PPARD PPARG PRDM1 PRDM10 PRDM12 PRDM13 PRDM14 PRDM15 PRDM16 PRDM2 PRDM4 PRDM5 PRDM6 PRDM8 PRDM9 PREB PRMT3 PROP1 PROX1 PROX2 PRR12 PRRX1 PRRX2 PTF1A PURA PURB PURG RAG1 RARA RARB RARG RAX RAX2 RBAK RBCK1 RBPJ RBPJL RBSN REL RELA RELB REPIN1 REST REXO4 RFX1 RFX2 RFX3 RFX4 RFX5 RFX6 RFX7 RFX8 RHOXF1 RHOXF2 RHOXF2B RLF RORA RORB RORC RREB1 RUNX1 RUNX2 RUNX3 RXRA RXRB RXRG SAFB SAFB2 SALL1 SALL2 SALL3 SALL4 SATB1 SATB2 SCAND3 SCMH1 SCML4 SCRT1 SCRT2 SCX SEBOX SETBP1 SETDB1 SETDB2 SGSM2 SHOX SHOX2 SIM1 SIM2 SIX1 SIX2 SIX3 SIX4 SIX5 SIX6 SKI SKIL SKOR1 SKOR2 SLC2A4RG SMAD1 SMAD3 SMAD4 SMAD5 SMAD9 SMYD3 SNAI1 SNAI2 SNAI3 SNAPC2 SNAPC4 SNAPC5 SOHLH1 SOHLH2 SON SOX1 SOX10 SOX11 SOX12 SOX13 SOX14 SOX15 SOX17 SOX18 SOX2 SOX21 SOX3 SOX30 SOX4 SOX5 SOX6 SOX7 SOX8 SOX9 SP1 SP100 SP110 SP140 SP140L SP2 SP3 SP4 SP5 SP6 SP7 SP8 SP9 SPDEF SPEN SPI1 SPIB SPIC SPZ1 SRCAP SREBF1 SREBF2 SRF SRY ST18 STAT1 STAT2 STAT3 STAT4 STAT5A STAT5B STAT6 TAL1 TAL2 TBP TBPL1 TBPL2 TBR1 TBX1 TBX10 TBX15 TBX18 TBX19 TBX2 TBX20 TBX21 TBX22 TBX3 TBX4 TBX5 TBX6 TBXT TCF12 TCF15 TCF20 TCF21 TCF23 TCF24 TCF3 TCF4 TCF7 TCF7L1 TCF7L2 TCFL5 TEAD1 TEAD2 TEAD3 TEAD4 TEF TERB1 TERF1 TERF2 TET1 TET2 TET3 TFAP2A TFAP2B TFAP2C TFAP2D TFAP2E TFAP4 TFCP2 TFCP2L1 TFDP1 TFDP2 TFDP3 TFE3 TFEB TFEC TGIF1 TGIF2 TGIF2LX TGIF2LY THAP1 THAP10 THAP11 THAP12 THAP2 THAP3 THAP4 THAP5 THAP6 THAP7 THAP8 THAP9 THRA THRB THYN1 TIGD1 TIGD2 TIGD3 TIGD4 TIGD5 TIGD6 TIGD7 TLX1 TLX2 TLX3 TMF1 TOPORS TP53 TP63 TP73 TPRX1 TRAFD1 TRERF1 TRPS1 TSC22D1 TSHZ1 TSHZ2 TSHZ3 TTF1 TWIST1 TWIST2 UBP1 UNCX USF1 USF2 USF3 VAX1 VAX2 VDR VENTX VEZF1 VSX1 VSX2 WIZ WT1 XBP1 XPA YBX1 YBX2 YBX3 YY1 YY2 ZBED1 ZBED11 ZBED2 ZBED3 ZBED4 ZBED5 ZBED6 ZBTB1 ZBTB10 ZBTB11 ZBTB12 ZBTB14 ZBTB16 ZBTB17 ZBTB18 ZBTB2 ZBTB20 ZBTB21 ZBTB22 ZBTB24 ZBTB25 ZBTB26 ZBTB3 ZBTB32 ZBTB33 ZBTB34 ZBTB35 ZBTB37 ZBTB38 ZBTB39 ZBTB4 ZBTB40 ZBTB41 ZBTB42 ZBTB43 ZBTB44 ZBTB45 ZBTB46 ZBTB47 ZBTB48 ZBTB49 ZBTB5 ZBTB6 ZBTB7A ZBTB7B ZBTB7C ZBTB8A ZBTB8B ZBTB9 ZC3H8 ZEB1 ZEB2 ZFAT ZFHX2 ZFHX3 ZFHX4 ZFP1 ZFP14 ZFP2 ZFP28 ZFP3 ZFP30 ZFP37 ZFP41 ZFP42 ZFP57 ZFP62 ZFP64 ZFP69 ZFP69B ZFP82 ZFP90 ZFP91 ZFP92 ZFPM1 ZFPM2 ZFX ZFY ZGLP1 ZGPAT ZHX1 ZHX2 ZHX3 ZIC1 ZIC2 ZIC3 ZIC4 ZIC5 ZIK1 ZIM2 ZIM3 ZKSCAN1 ZKSCAN2 ZKSCAN3 ZKSCAN4 ZKSCAN5 ZKSCAN7 ZKSCAN8 ZMAT1 ZMAT4 ZNF10 ZNF100 ZNF101 ZNF107 ZNF112 ZNF114 ZNF117 ZNF12 ZNF121 ZNF124 ZNF132 ZNF133 ZNF134 ZNF135 ZNF136 ZNF138 ZNF14 ZNF140 ZNF141 ZNF142 ZNF143 ZNF146 ZNF148 ZNF154 ZNF155 ZNF157 ZNF16 ZNF160 ZNF165 ZNF169 ZNF17 ZNF174 ZNF175 ZNF177 ZNF18 ZNF180 ZNF181 ZNF182 ZNF184 ZNF189 ZNF19 ZNF195 ZNF197 ZNF2 ZNF20 ZNF200 ZNF202 ZNF205 ZNF207 ZNF208 ZNF211 ZNF212 ZNF213 ZNF214 ZNF215 ZNF217 ZNF219 ZNF22 ZNF221 ZNF222 ZNF223 ZNF224 ZNF225 ZNF226 ZNF227 ZNF229 ZNF23 ZNF230 ZNF232 ZNF233 ZNF234 ZNF235 ZNF236 ZNF239 ZNF24 ZNF248 ZNF25 ZNF250 ZNF251 ZNF253 ZNF254 ZNF256 ZNF257 ZNF26 ZNF260 ZNF263 ZNF264 ZNF266 ZNF267 ZNF268 ZNF273 ZNF274 ZNF275 ZNF276 ZNF277 ZNF28 ZNF280A ZNF280B ZNF280C ZNF280D ZNF281 ZNF282 ZNF283 ZNF284 ZNF285 ZNF286A ZNF287 ZNF292 ZNF296 ZNF3 ZNF30 ZNF300 ZNF302 ZNF304 ZNF311 ZNF316 ZNF317 ZNF318 ZNF319 ZNF32 ZNF320 ZNF322 ZNF324 ZNF324B ZNF326 ZNF329 ZNF331 ZNF333 ZNF334 ZNF335 ZNF337 ZNF33A ZNF33B ZNF34 ZNF341 ZNF343 ZNF345 ZNF346 ZNF347 ZNF35 ZNF350 ZNF354A ZNF354B ZNF354C ZNF358 ZNF362 ZNF365 ZNF366 ZNF367 ZNF37A ZNF382 ZNF383 ZNF384 ZNF385A ZNF385B ZNF385C ZNF385D ZNF391 ZNF394 ZNF395 ZNF396 ZNF397 ZNF398 ZNF404 ZNF407 ZNF408 ZNF41 ZNF410 ZNF414 ZNF415 ZNF416 ZNF417 ZNF418 ZNF419 ZNF420 ZNF423 ZNF425 ZNF426 ZNF428 ZNF429 ZNF43 ZNF430 ZNF431 ZNF432 ZNF433 ZNF436 ZNF438 ZNF439 ZNF44 ZNF440 ZNF441 ZNF442 ZNF443 ZNF444 ZNF445 ZNF446 ZNF449 ZNF45 ZNF451 ZNF454 ZNF460 ZNF461 ZNF462 ZNF467 ZNF468 ZNF469 ZNF470 ZNF471 ZNF473 ZNF474 ZNF479 ZNF48 ZNF480 ZNF483 ZNF484 ZNF485 ZNF486 ZNF487 ZNF488 ZNF490 ZNF491 ZNF492 ZNF493 ZNF496 ZNF497 ZNF500 ZNF501 ZNF502 ZNF503 ZNF506 ZNF507 ZNF510 ZNF511 ZNF512 ZNF512B ZNF513 ZNF514 ZNF516 ZNF517 ZNF518A ZNF518B ZNF519 ZNF521 ZNF524 ZNF525 ZNF526 ZNF527 ZNF528 ZNF529 ZNF530 ZNF532 ZNF534 ZNF536 ZNF540 ZNF541 ZNF543 ZNF544 ZNF546 ZNF547 ZNF548 ZNF549 ZNF550 ZNF551 ZNF552 ZNF554 ZNF555 ZNF556 ZNF557 ZNF558 ZNF559 ZNF560 ZNF561 ZNF562 ZNF563 ZNF564 ZNF565 ZNF566 ZNF567 ZNF568 ZNF569 ZNF57 ZNF570 ZNF571 ZNF572 ZNF573 ZNF574 ZNF575 ZNF576 ZNF577 ZNF578 ZNF579 ZNF580 ZNF581 ZNF582 ZNF583 ZNF584 ZNF585A ZNF585B ZNF586 ZNF587 ZNF587B ZNF589 ZNF592 ZNF594 ZNF595 ZNF596 ZNF597 ZNF598 ZNF599 ZNF600 ZNF605 ZNF606 ZNF607 ZNF608 ZNF609 ZNF610 ZNF611 ZNF613 ZNF614 ZNF615 ZNF616 ZNF618 ZNF619 ZNF620 ZNF621 ZNF623 ZNF624 ZNF625 ZNF626 ZNF627 ZNF628 ZNF629 ZNF630 ZNF639 ZNF641 ZNF644 ZNF646 ZNF648 ZNF649 ZNF652 ZNF653 ZNF654 ZNF655 ZNF658 ZNF66 ZNF660 ZNF662 ZNF664 ZNF665 ZNF667 ZNF668 ZNF669 ZNF670 ZNF671 ZNF672 ZNF674 ZNF675 ZNF676 ZNF677 ZNF678 ZNF679 ZNF680 ZNF681 ZNF682 ZNF683 ZNF684 ZNF687 ZNF688 ZNF689 ZNF69 ZNF691 ZNF692 ZNF695 ZNF696 ZNF697 ZNF699 ZNF7 ZNF70 ZNF700 ZNF701 ZNF703 ZNF704 ZNF705A ZNF705B ZNF705D ZNF705G ZNF706 ZNF707 ZNF708 ZNF709 ZNF71 ZNF710 ZNF711 ZNF713 ZNF714 ZNF716 ZNF717 ZNF718 ZNF721 ZNF724 ZNF726 ZNF727 ZNF728 ZNF729 ZNF730 ZNF732 ZNF735 ZNF736 ZNF737 ZNF74 ZNF740 ZNF746 ZNF747 ZNF749 ZNF750 ZNF75A ZNF75D ZNF76 ZNF761 ZNF763 ZNF764 ZNF765 ZNF766 ZNF768 ZNF77 ZNF770 ZNF771 ZNF772 ZNF773 ZNF774 ZNF775 ZNF776 ZNF777 ZNF778 ZNF780A ZNF780B ZNF782 ZNF783 ZNF784 ZNF785 ZNF786 ZNF787 ZNF789 ZNF79 ZNF790 ZNF791 ZNF792 ZNF793 ZNF799 ZNF8 ZNF80 ZNF800 ZNF804A ZNF804B ZNF805 ZNF808 ZNF81 ZNF813 ZNF814 ZNF816 ZNF821 ZNF823 ZNF827 ZNF829 ZNF83 ZNF830 ZNF831 ZNF835 ZNF836 ZNF837 ZNF84 ZNF841 ZNF843 ZNF844 ZNF845 ZNF846 ZNF85 ZNF850 ZNF852 ZNF853 ZNF860 ZNF865 ZNF875 ZNF878 ZNF879 ZNF880 ZNF883 ZNF888 ZNF891 ZNF90 ZNF91 ZNF92 ZNF93 ZNF98 ZNF99 ZSCAN1 ZSCAN10 ZSCAN12 ZSCAN16 ZSCAN18 ZSCAN2 ZSCAN20 ZSCAN21 ZSCAN22 ZSCAN23 ZSCAN25 ZSCAN26 ZSCAN29 ZSCAN30 ZSCAN31 ZSCAN32 ZSCAN4 ZSCAN5A ZSCAN5B ZSCAN5C ZSCAN9 ZUP1 ZXDA ZXDB ZXDC ZZZ3
Column: media-1.xlsx-1B_CHEA-TF
Caption: and circadian-associated repressor of transcription (CIART, Log2FC = −0.42, p = 0.042) (Figure 1A, **Supplementary File 1A**)

Genes (509): AAK1 ABL1 ABL2 ACVR1 ACVR1B ACVR1C ACVR2A ACVR2B ACVRL1 ADCK1 ADCK5 AKT1 AKT2 AKT3 ALK ALPK1 ALPK2 ALPK3 AMHR2 ANKK1 ARAF ATM ATR AURKA AURKB AURKC AXL BCKDK BLK BMP2K BMPR1A BMPR1B BMPR2 BMX BRAF BRSK1 BRSK2 BTK BUB1 BUB1B CAMK1 CAMK1D CAMK1G CAMK2A CAMK2B CAMK2D CAMK2G CAMK4 CAMKK1 CAMKK2 CAMKV CASK CDC42BPA CDC42BPB CDC42BPG CDC7 CDK1 CDK10 CDK11A CDK11B CDK12 CDK13 CDK14 CDK15 CDK16 CDK17 CDK18 CDK19 CDK2 CDK20 CDK3 CDK4 CDK5 CDK6 CDK7 CDK8 CDK9 CDKL1 CDKL2 CDKL3 CDKL4 CDKL5 CHEK1 CHEK2 CHUK CILK1 CIT CLK1 CLK2 CLK3 CLK4 COQ8A COQ8B CSF1R CSK CSNK1A1 CSNK1A1L CSNK1E CSNK1G1 CSNK1G2 CSNK1G3 CSNK2A1 CSNK2A2 CSNK2A3 DAPK1 DAPK2 DAPK3 DCLK1 DCLK2 DCLK3 DDR1 DDR2 DMPK DSTYK DYRK1A DYRK1B DYRK2 DYRK3 DYRK4 EEF2K EGFR EIF2AK1 EIF2AK2 EIF2AK3 EIF2AK4 EPHA1 EPHA10 EPHA2 EPHA3 EPHA4 EPHA5 EPHA6 EPHA7 EPHA8 EPHB1 EPHB2 EPHB3 EPHB4 EPHB6 ERBB2 ERBB3 ERBB4 ERN1 ERN2 FASTK FER FES FGFR1 FGFR2 FGFR3 FGFR4 FGR FLT1 FLT3 FLT4 FRK FYN GAK GRK1 GRK2 GRK3 GRK4 GRK5 GRK6 GRK7 GSK3A GSK3B GUCY2C GUCY2D GUCY2F HASPIN HCK HIPK1 HIPK2 HIPK3 HIPK4 HUNK IGF1R IKBKB IKBKE ILK INSR INSRR IRAK1 IRAK2 IRAK3 IRAK4 ITK JAK1 JAK2 JAK3 KALRN KDR KIT KSR1 KSR2 LATS1 LATS2 LCK LIMK1 LIMK2 LMTK1 LMTK2 LMTK3 LRRK1 LRRK2 LTK LYN MAK MAP2K1 MAP2K2 MAP2K3 MAP2K4 MAP2K5 MAP2K6 MAP2K7 MAP3K1 MAP3K10 MAP3K11 MAP3K12 MAP3K13 MAP3K14 MAP3K15 MAP3K19 MAP3K2 MAP3K20 MAP3K21 MAP3K3 MAP3K4 MAP3K5 MAP3K6 MAP3K7 MAP3K8 MAP3K9 MAP4K1 MAP4K2 MAP4K3 MAP4K4 MAP4K5 MAPK1 MAPK10 MAPK11 MAPK12 MAPK13 MAPK14 MAPK15 MAPK3 MAPK4 MAPK6 MAPK7 MAPK8 MAPK9 MAPKAPK2 MAPKAPK3 MAPKAPK5 MARK1 MARK2 MARK3 MARK4 MAST1 MAST2 MAST3 MAST4 MASTL MATK MELK MERTK MET MINK1 MKNK1 MKNK2 MLKL MOK MOS MST1R MTOR MUSK MYLK MYLK2 MYLK3 MYLK4 MYO3A MYO3B NEK1 NEK10 NEK11 NEK2 NEK3 NEK4 NEK5 NEK6 NEK7 NEK8 NEK9 NIM1K NLK NPR1 NPR2 NRBP1 NRBP2 NTRK1 NTRK2 NTRK3 NUAK1 NUAK2 OBSCN OXSR1 PAK1 PAK2 PAK3 PAK4 PAK5 PAK6 PAN3 PASK PBK PDGFRA PDGFRB PDIK1L PDK1 PDK2 PDK3 PDK4 PDPK1 PEAK1 PHKG1 PHKG2 PI4KA PIK3C2B PIK3C2G PIK3CA PIK3CB PIK3CD PIK3CG PIK3R4 PIM1 PIM2 PIM3 PINK1 PIP4K2C PIP5K1A PIP5K1B PIP5K1C PKDCC PKMYT1 PKN1 PKN2 PKN3 PLK1 PLK2 PLK3 PLK4 PLK5 PNCK POMK PRAG1 PRKAA1 PRKAA2 PRKACA PRKACB PRKACG PRKCA PRKCB PRKCD PRKCE PRKCG PRKCH PRKCI PRKCQ PRKCZ PRKD1 PRKD2 PRKD3 PRKDC PRKG1 PRKG2 PRKX PRP4K PSKH1 PSKH2 PTK2 PTK2B PTK6 PTK7 PXK RAF1 RET RIOK1 RIOK2 RIOK3 RIPK1 RIPK2 RIPK3 RIPK4 RNASEL ROCK1 ROCK2 ROR1 ROR2 ROS1 RPS6KA1 RPS6KA2 RPS6KA3 RPS6KA4 RPS6KA5 RPS6KA6 RPS6KB1 RPS6KB2 RPS6KC1 RPS6KL1 RYK SBK1 SBK2 SCYL1 SCYL2 SCYL3 SGK2 SGK3 SIK1 SIK2 SIK3 SLK SMG1 SNRK SPEG SRC SRMS SRPK1 SRPK2 SRPK3 STK10 STK11 STK16 STK17A STK17B STK24 STK25 STK26 STK3 STK32A STK32B STK32C STK33 STK35 STK36 STK38 STK38L STK39 STK4 STK40 STKLD1 STRADA STRADB STYK1 SYK TAOK1 TAOK2 TAOK3 TBCK TBK1 TEC TEK TESK1 TESK2 TEX14 TGFBR1 TGFBR2 TIE1 TLK1 TLK2 TNIK TNK1 TNK2 TNNI3K TP53RK TRIB1 TRIB2 TRIB3 TRIO TRPM6 TRPM7 TSSK1B TSSK2 TSSK3 TSSK4 TSSK6 TTBK1 TTBK2 TTK TTN TXK TYK2 TYRO3 UHMK1 ULK1 ULK2 ULK3 ULK4 VRK1 VRK2 VRK3 WEE1 WEE2 WNK1 WNK2 WNK3 WNK4 YES1 ZAP70
Column: media-1.xlsx-1C_KEA-Protein
Caption: and circadian-associated repressor of transcription (CIART, Log2FC = −0.42, p = 0.042) (Figure 1A, **Supplementary File 1A**)

Genes (44): AKT1 ATM ATR CAMK1 CAMK2B CAMKK2 CHEK1 CHEK2 CLK1 DAPK1 DMPK DYRK1A EIF2AK3 GRK3 HAL IRAK1 MAP3K13 MAP4K5 MAPK8 MARK1 MELK MOS MSN MTOR PASK PDK1 PHKA2 PIM1 PKN1 PLK1 PRKCA PRKCD PRKCI PRKD1 PRKDC PRKG1 SGK1 SIK2 SLK TBK1 TP53RK TTK VRK1 ZHX2
Column: media-1.xlsx-1D_KRSA-Kinase
Caption: and circadian-associated repressor of transcription (CIART, Log2FC = −0.42, p = 0.042) (Figure 1A, **Supplementary File 1A**)

Paper: PMC10515776
